Paper: PMC10709939
Gene lists read by software from the paper's tables and supplementary files (Rummagene). Names were converted to human gene symbols, whatever the organism studied; row order is not kept.

Column: 12885_2023_11394_MOESM1_ESM.docx-1-Gene; 12885_2023_11394_MOESM1_ESM.docx-1-Gene_symbol
Caption: in the MSS ratio graph of the top 20 genes, we selected the top **1**  Supplementary Material 1
Genes (17): LONP1 NUMB ZBTB4 PGR CUL4A MCM3 ESR1 PRCC PHF11 AFAP1L2 MTERF4 DAXX BOK NAALADL1 AP1M1 TRIM22 BUB3
